Paper: PMC4279908
Gene lists read by software from the paper's tables and supplementary files (Rummagene). Names were converted to human gene symbols, whatever the organism studied; row order is not kept.

Column: 12967_2014_Article_354.nxml--Unnamed_0
Caption: metastasis, while the lowest levels were seen in bone metastasis (p = 0.006, and 0.0**3**)  Expression of metabolism-related proteins in the tumor cell compartment of breast cancer metastasis according to metastatic siteGlut-1NegativePositiveHexokinase IICAIXMCT4GLS1GDHASCT2ATP synthaseSDHASDHBPHGDHPSPHPSAT1SHMT1GLDC
Genes (10): SDHA, CA9, PSPH, SDHB, SLC1A5, PHGDH, GLS, SHMT1, PSAT1, GLDC
